Paper: PMC7887632
Source: Rummagene, which extracts columns of genes from supplementary tables. Genes are given as human symbols even where the study used another organism, and not in the table's order.

Column: table1.xlsx-Supplementary_Table_S1-Supplementary_Table_S1_DMDD_potential_target_proteins_predicted_by_PharmMapper
Caption: Click here for additional data file
Genes (60): ACADVL ACBD7 ALOX12 AR ARHGAP11A ARHGAP5 ARHGEF12 ARHGEF7 AZGP1 CAMK4 CCNE1 CD1B CITED2 CLPP CSDE1 CUL1 DAPK3 E2F1 EIF4A1 EP300 FES FOLH1 FUT8 GALM GBP1 GC HDLBP HSD17B11 HSD17B4 IQUB ITPKC LTF MAGEA4 MAGI2 MEX3D MTOR MTRR NR1D2 PIP4K2C POT1 PRPS1 RANBP2 RARB RARG RBMY1A1 REPS2 RGS18 RGS6 RUNX1T1 RUVBL1 S100P SOD2 SUB1 SULT1B1 SUOX TIMM9 USF1 USH1C USP14 USP19
